Paper: PMC10973386
Gene lists read by software from the paper's tables and supplementary files (Rummagene). Names were converted to human gene symbols, whatever the organism studied; row order is not kept.

Column: 41467_2024_46737_MOESM1_ESM.pdf-15-Unnamed_0
Genes (5): TUBG1, MGME1, STX10, TUBGCP3, TUBGCP2

Column: 41467_2024_46737_MOESM3_ESM.xlsx-Figure_7h-Unnamed_3
Genes (94): DRC2, CFAP45, CFAP74, RSPH1, TTC16, CFAP157, LDLRAD1, TTC29, LRRC71, CFAP57, CCDC78, GRIN3B, CFAP47, CFAP65, CFAP43, DNAH10, TEKT2, CFAP100, DNAI2, SNTN, C1orf87, HOATZ, C11orf97, CIBAR2, SPATS1, CDHR4, C7orf57, CFAP107, C22orf23, LRRC23, DYNLRB2, LRRC18, C6orf118, MAP3K19, DNAH9, SPMIP6, ANKRD66, ODAD1, CIMIP1, C10orf95, NME9, DNAAF3, CFAP73, KCNRG, CFAP58, GAS2L2, CLXN, ROPN1L, CROCC2, VWA3B, TEKT4, APOBEC4, CDHR3, CFAP77, CFAP53, PPP1R42, CFAP144, CFAP95, DRC7, CFAP161, DNAAF8, DRC5, ENKUR, SPAG8, ARMC3, TEKT1, SAXO4, DRC12, DCDC2B, CFAP276, CCDC17, DRC1, ODAD4, CATSPERD, CFAP126, TOGARAM2, ZBBX, DNAH12, TUBA4B, LRRC46, C22orf15, DNAI1, CAPSL, CFAP299, CFAP52, DNAAF6, ZMYND10, CNGA4, CFAP99, CFAP90, ADGB, WDR38, FAM81B, SPEF1

Column: 41467_2024_46737_MOESM3_ESM.xlsx-Figure_7h-Unnamed_6
Genes (96): SPMIP6, TMEM190, CFAP43, ANKRD66, DNAJB13, TPPP3, CROCC2, CLXN, CFAP126, CFAP57, ZMYND10, RSPH1, CFAP47, C11orf97, DRC5, FAM81B, DRC7, LDLRAD1, TEKT1, LRRC71, CFAP77, TSNAXIP1, ADGB, TOGARAM2, NME9, CFAP100, CIMIP5, DYNLRB2, LRRC46, CIMIP1, DNAI1, SNTN, DNAI2, MEIG1, TEKT2, LRRC23, CFAP299, CFAP65, RIIAD1, MAP3K19, DNAAF3, C21orf58, WDR38, DNAH12, C10orf95, DYDC2, GAS2L2, ENKUR, CFAP107, CFAP157, CFAP144, TEKT4, DNAH9, CCDC17, CDHR4, CAPSL, TTC16, PPP1R42, CIBAR2, ARMC3, CFAP53, C6orf118, KCNRG, CFAP52, DNAH10, SPATS1, PIERCE1, SPEF1, CFAP73, DRC1, HOATZ, ODAD1, TUBA4B, TTC29, CCDC33, CFAP161, CFAP45, CCDC78, DNAAF6, CNGA4, ROPN1L, FOXJ1, ODAD4, C22orf23, DCDC2B, CFAP184, DRC12, DRC2, SPAG8, STOML3, CAPS, CATSPERD, GRIN3B, DNAAF8, CFAP95, C1orf87

Column: 41467_2024_46737_MOESM3_ESM.xlsx-Figure_7h-Unnamed_9
Genes (93): CFAP77, DYDC2, DCDC2B, CIMIP5, DRC12, C10orf95, SPAG8, CFAP57, C11orf97, TEKT4, AKAP14, TUBA4B, MAP3K19, DRC2, ANKRD66, CFAP43, TEKT2, CFAP126, CFAP276, CFAP299, CFAP157, ADGB, SPMIP6, WDR38, SPEF1, DRC1, CCDC17, LRRC46, CLXN, FAM81B, DNAH12, STOML3, SPATS1, LRRC71, CFAP73, ROPN1L, CFAP161, CIBAR2, ODAD1, DNAAF6, ZMYND10, DRC5, GRIN3B, CCDC78, DNAH10, RSPH1, CFAP90, LDLRAD1, DNAAF3, RIIAD1, CNGA4, TEKT1, SAXO4, KCNRG, C6orf118, DNAI2, NME9, CFAP47, TOGARAM2, DNAH9, CFAP45, C21orf58, DNAI1, DYNLRB2, PPP1R42, CDHR4, TTC16, CATSPERD, DNAJB13, TMEM190, CFAP107, GAS2L2, SNTN, HOATZ, CFAP65, CROCC2, CFAP53, CAPSL, ENKUR, CAPS, C1orf87, CFAP100, TPPP3, ODAD4, TTC29, CFAP95, CFAP52, DRC7, CCDC33, C22orf15, LRRC18, ARMC3, CIMIP1
